Source: Rummagene, which extracts columns of genes from supplementary tables. Genes are given as human symbols even where the study used another organism, and not in the table's order.

Genes (13): HDAC10 HDAC2 HDAC3 HDAC5 HDAC7 HDAC8 HDAC9 SIRT2 SIRT3 SIRT4 SIRT5 SIRT6 SIRT7
Column: v1.xml-Table_11_1-HDAC_class

Paper: PMC4894314
